Paper: PMC10904073
Source: Rummagene, which extracts columns of genes from supplementary tables. Genes are given as human symbols even where the study used another organism, and not in the table's order.

Column: hds.0108.f1.docx-4-Gene
Genes (5): PLOD3, AHRR, COL18A1, B2M, ELANE

Column: hds.0108.f1.docx-7-Gene_Symbol
Genes (11): CRIP1, TEDC1, ZNF703, AHRR, PLOD3, B2M, DNAH2, PXN, TMEM191C, ELANE, COL18A1
